Gene lists read by software from the paper's tables and supplementary files (Rummagene). Names were converted to human gene symbols, whatever the organism studied; row order is not kept.

Genes (7): AQP1 AQP3 AQP4 AQP7 AQP8 AQP9 MIP
Column: 41417_2024_Article_782.nxml-Table_1-Expression

Paper: PMC11567900
